Paper: PMC7289887
Gene lists read by software from the paper's tables and supplementary files (Rummagene). Names were converted to human gene symbols, whatever the organism studied; row order is not kept.

Column: 41598_2020_66303_MOESM2_ESM.xlsx-Sheet1-Unnamed_1
Caption: cell lines including H1 human embryonic stem cells (hESCs) or 253G1 hiPSCs (Supplementary Fig. **2a,b**)  Supplementary List
Genes (161): TUBA1C DCTPP1 ACTB PNO1 GDF15 MICA TPM1 DKC1 CTSZ NOP56 PPP1R15A TGFB2 ORMDL2 FGF2 MT1G GADD45G CTSA DRAM1 MT1X YDJC CSRP1 SLX9 ARV1 LEPROT DPP7 HMGA1 HRK TRAP1 GGH RRP9 FOLR1 PLK2 STOML2 ERRFI1 CCN2 IER2 ZNF670 NEURL3 SMS TUBB6 CRABP2 TMEM69 LYAR CD83 TRIP6 IL13RA2 PPT1 FBLN1 BUD23 UQCC3 HLA-C MRTO4 GADD45B MBIP TPM2 ADM RARRES2 DDX56 CD59 ECEL1 MFGE8 CD47 FOSL1 AKAP12 REXO4 BSG TTR DMKN TSPAN4 GFUS GADD45A NIFK RHOD KCNK1 MYH9 GULP1 TAGLN CCN1 CD151 MIMS1 TMEM14C PIM3 PPIF TMEM70 TNFRSF12A FASTKD4 ACTN4 GTF2F2 SOD3 GLO1 WDR46 TPD52L1 RRAS2 DKK1 SIGMAR1 ANXA1 CLIC6 THOC3 TNFAIP3 CALD1 GTPBP4 IGFBP7 SNAPC1 CCK ARID5B PCP4 POLR2L SRSF7 GLIPR1 PHB1 MYL12B CD55 PISD KCNK15 NOP16 TXNRD2 PAICS QSOX1 PMAIP1 EXOSC4 HMOX1 ARFRP1 VIM CCDC86 CCL20 ANXA3 CORO1C GPX3 TMEM98 IL32 GRSF1 PRSS23 TM4SF1 SYNGR2 MAP2K3 CCL2 TMEM205 PFKP MYL9 FRMD6 AATF SLC39A1 HSBP1L1 THBS1 TMEM179B PLTP HLA-B PCID2 SERPINF1 TOMM40 COXFA4L2 PELP1 LAPTM4B BZW2 TMEM14B CD9 EDN1 TGIF1 MYL12A SPHK1 RRP7A

Column: 41598_2020_66303_MOESM2_ESM.xlsx-Sheet1-Unnamed_5
Caption: cell lines including H1 human embryonic stem cells (hESCs) or 253G1 hiPSCs (Supplementary Fig. **2a,b**)  Supplementary List
Genes (338): RPLP1 OSTC DAP CEBPB BAG3 OST4 DEDD2 XBP1 MYDGF SELENOK NFKBIB TMEM50B SOD2 ATG12 IFT20 TBPL1 ANGPT2 SREK1IP1 MFSD1 ARF4 NUCB2 PMEL BEST1 KIF5B ARL1 IGFBP4 SAT1 CHORDC1 H2AX TSPYL2 TOMM7 CALCA HM13 NOP10 S100A16 NINJ1 PRCC MARCKS CCPG1 SEC61G MMADHC ISOC2 CRYAB OSER1 PNRC1 SRP72 DNAJB4 RPLP0 CXCL1 FAM3C NBDY SSR1 TVP23B RPS11 MAGEH1 FTH1 FTL SELENOM ARLN CCNG1 RPS24 PTGDS RPL36AL ZNF706 LSM8 NUPR1 H2AZ2 RIT1 PMCH ARFGAP3 GFPT1 HMGB2 LGALS1 SUPT5H CALU RRBP1 RPL21 PEA15 MT2A STRAP DDX10 IFITM3 ARMCX6 POLR2H PDIA4 MGP ERLEC1 UBE2K MAGT1 TCEAL9 ARPC1B RPS19 EMP3 RPSA TGFBI SDF2L1 RAB5IF MIS12 LITAF FAM114A1 NDUFB4 SRPRB CITED2 ISCU MGAT1 HDLBP S100B S100A11 SEC22B SPCS3 CLIC4 TRIB3 NUDT4 DNAJB9 LARP6 NRBF2 COPE LAMTOR3 GTF2B COL1A1 YTHDC1 GSTO1 SEC31A PXDC1 RPS29 EIF3L UBE2B RBBP6 RRAGC ARPC5 SEC24D KRT10 EXOSC6 CHP1 MORF4L2 RPS12 FKBP2 SH3BGRL3 GOLT1B RBM7 SHC1 RAP1B CDC26 EIF2S2 RNF11 MFAP4 PTN SURF4 AKAP17A SPCS2 SERTAD1 CCDC80 NANS PLPP5 MAX HTRA1 HSPB8 KXD1 COL5A1 CXCL6 TXNDC12 TFPI2 NME4 PHLDA2 CTHRC1 PFDN2 RPS27 IGFBP3 FXR1 RPL11 NNMT TYRP1 RABAC1 ENSA HMG20B CDKN2A SMIM10L1 RPS13 SSR3 GYPC TMEM243 UFC1 RPL12 TCEA1 SH3GLB1 MAPK1IP1L TPT1 RPL30 RHOBTB3 MOB4 COL3A1 HMGN2 TALDO1 LGALS3 CMC2 DNAJB1 TMEM45A SMCO4 DLK1 PRDX4 POP7 TCEAL3 RPL28 DNAJC1 COQ10B TMED10 COL11A1 SEC11C TOM1 HMGN1 NOP53 CDC42EP1 SNX3 DNAJC3 TSC22D1 RAB9A CXCL8 CEBPG GLRX H2BC21 MTHFD2 RPL34 TIMP1 AP2S1 BET1 CHMP2B RNF7 GPM6B SERF2 SSR2 PENK ID3 LRRC59 TMEM263 RPS27L UBE2L3 UAP1 CDKN1A MRPL42 WARS1 IER3 NBEAL1 SLTM PLIN2 BGN IKBIP COL1A2 FN1 SRP19 C12orf57 CAPZA1 DERL2 TRAM1 AZI2 IGFBP5 GNG11 MAP1LC3B SERPINB8 RSRP1 PGM3 BDNF HSPE1 PNPLA8 RPS20 SPON2 TP53RK PAPOLA RNF113A PPIB UGDH SEC61B YKT6 BRI3 IL11 SCRG1 DRC9 SEC13 COL5A2 UXT JMJD6 SERPINH1 PTGES3 AK6 RTL8A SEL1L RBIS PTP4A1 DNAJC12 CHIC2 ADIPOR1 CISD2 WIPI1 GCLM CRELD2 GOLPH3 MED31 PSMD10 CAPN3 RHEB ELN HSPA6 MLANA TFG EIF4EBP1 LSM3 HIF1A SHMT2 MRPL18 DDIT3 SNX2 REXO2 UFM1 HERPUD1 SELENOS UBE2J1 PPIC COPS2 SERP1 SDCBP GPX8 MGST1 GORASP2 FKBP1A AMTN COL6A2 NQO1 ULBP2 HYOU1 BABAM1 COMMD6 DNAJB6 CD99 FOS ZFAND2A CDK2AP2 CMTM6 RAB5A PLEKHA3

Column: 41598_2020_66303_MOESM2_ESM.xlsx-Sheet1-Unnamed_9
Caption: cell lines including H1 human embryonic stem cells (hESCs) or 253G1 hiPSCs (Supplementary Fig. **2a,b**)  Supplementary List
Genes (39): TMEM132A TUG1 COL18A1 MT-ATP6 MT-ND1 FLNA MT-CYB ENPP2 MT-CO3 APOE IARS1 SNRNP200 ZNF493 MT-ND3 IGF2BP2 MT-ND2 MT-ND5 PRKCSH FGFR1 MT-ND4 FAT1 RAD9A MIGA1 MT-CO1 MT-ND6 FLNC MT-ATP8 PLXNB2 LRPPRC TRIM33 POLR2B SOD3 SYNE1 ELP2 MT-ND4L EPHA2 MT-CO2 POLR2J3 GRN

Column: 41598_2020_66303_MOESM2_ESM.xlsx-Sheet1-Unnamed_13
Caption: cell lines including H1 human embryonic stem cells (hESCs) or 253G1 hiPSCs (Supplementary Fig. **2a,b**)  Supplementary List
Genes (795): NIPSNAP2 STMN1 SSBP4 SMARCB1 LRRC24 NSG1 IRF2BP2 BASP1 MAPK8IP1 CBX5 ATAT1 SLC25A4 GDAP1L1 PRRT2 ARF5 SQLE ARL3 SV2A GCHFR FYN DCTN3 RABEP1 KLC1 NDUFA5 FRRS1L USF2 SCD5 C1QL4 NUDT14 BEX1 MATCAP1 COPRS CWC15 MICOS13 LAGE3 ABHD14A DCP1A MIDN CCDC107 PBX3 TRA2B DUSP26 SYNGR3 ZFR GNB5 ZNF22 MEIS3 GTF2H5 INO80E RIC3 NDUFS2 KRAS SDR39U1 SYT13 CYRIB GNB1 VPS4A TSPAN13 TMEM160 UQCRC1 TMEM163 PAK1 ETNK2 TMX4 TCAF1 NDUFS4 EDIL3 S100A10 ACYP1 TNRC6B DLK1 PRXL2A PCDH9 ELAVL3 KLHDC3 RUFY3 GET1 MAPT GAP43 CCDC28B CNTNAP2 CASK C1orf216 GNB2 CARS1 SPATS2 CYB5A TUBA1B NDUFAB1 PRKCZ THY1 CPLX1 SYT4 GNG3 WSB1 CDC34 RBFOX2 PPP1R11 NAE1 FBXO21 ARL8A THRAP3 DYNC1I2 ACO2 GLOD4 NDN TCEA2 DPF1 ASCL1 PSMD11 IFI27L2 FAM204A RUNDC3B DYNC1LI2 ENDOV TMSB15A CCDC124 CHST8 FAM3A NRN1 FXYD7 HABP4 PPP1R1A NPDC1 CTDNEP1 FEZ1 RETREG1 VBP1 ITFG1 ABI2 DYNLT2B MRPL48 ATP6V1G2 SCG2 BAG6 GGNBP2 MRPL41 ZFHX3 MAP7D1 DCTN1 NDUFV1 CDK16 SMAP1 HCFC1R1 HMOX2 CACNB3 MCRIP1 ATP9A LY6H PIP4P2 ARL6IP5 SNRPN FIS1 DENND10 STXBP1 MARCHF6 DYNC1H1 ECSIT RAC3 PPDPF FAM89B CREB5 TAF6 ACHE SHTN1 KIF3A CALY KLF7 ID2 GSTA4 ZNF32 CARHSP1 SERINC3 CLIP3 NR2F6 FAIM2 CKB PTPRS SIRT2 H4C3 RNF187 SUDS3 ARL4C MAP4 VPS26B PTN PTPRN UGP2 CEND1 CSNK1E SCN9A CNRIP1 SMIM29 PCBP4 SOX11 ZCRB1 PGP GNG4 AGAP1 TTC9B NALF1 PINK1 CMPK1 TMEM191B SYP NUCKS1 CALCB CCDC85B SCG5 NECAP1 CAMK2G NIPSNAP1 SYT11 YWHAB EGLN2 CAMK2B KIF5A CDKN2D OAZ2 PIN1 IGSF8 STX7 MAZ BAD AKIP1 VPS28 CALM2 BNIP3L NAPB ECH1 PCGF2 SEPTIN7 TSPAN17 ATP5F1C ODF2L PLPPR2 UPF3A PKIB MRPL27 LTAP1 VTI1B CCNI NEFL FDPS CLASP2 CHLSN SNCG IDS NREP CXXC5 XPR1 ATP1B1 TIMP2 TMEM35A RND2 SYT5 DLGAP4 TMEM183A GDI1 CADM3 TCEAL2 TAGLN3 GPM6B SLC25A11 LIN7B CALM3 UBE3A DDAH2 CCDC112 GNG2 INA NAP1L3 UBE2V2 NT5C3B HAGHL JUND DYNLRB1 COA3 ELAVL2 FXYD6 TSPAN7 FNBP1L YWHAQ MED29 ABHD8 RBFOX1 SMARCA1 CTBP1 BCL2L1 RDX TBCB DRAXIN GPR137 ADNP C12orf76 SPTAN1 CHD9 DBNDD1 CIBAR1 DAAM1 INSIG1 STMN3 CCSER2 MFF NTM ONECUT2 RAB11B MPC1 SLC25A36 MARCKS FBXO44 STX12 LSM2 CALM1 PPP2R2B PAFAH1B2 ADCYAP1 OAT GRB2 PRKAR2A ANKRD12 ENTREP3 TTLL7 CTNNBIP1 ZC2HC1A PTPRF CRMP1 SAMD11 HMGB1 SST SPOCK2 TMEM14A YWHAZ STOML1 PEG10 AASDHPPT BMERB1 TH SPOCK1 NICOL1 BEX5 BLCAP DCXR RUSC1 IDH1 APLP1 TCEAL5 ETFB SCAMP5 SNX10 GRHPR LHX9 NCAM1 REX1BD MCTS1 P4HTM SNAP25 NR2F2 CISD1 GAMT PSIP1 HPF1 PLPPR1 MAP1A MAP1LC3A GNAI2 RTL8C SSNA1 FARP1 MINDY2 EPB41L1 MTIF3 OPTN NDUFA12 APBB3 CRABP1 ID4 PAK3 SLC17A6 NCALD LPCAT4 CYFIP2 TRAPPC1 PODXL2 USP22 NDUFS7 KIF1A DUSP12 RAB6B ACOT7 PPP3CB GTF2I ACAT1 CHGB PIGX AKAP9 TUBA1A JPH4 NARF COMTD1 HS3ST2 PHPT1 NDRG4 RUNDC3A RAB3B ANK3 PRKAG2 ARPP19 DNER TPGS1 RETREG2 RNF167 H1-10 ATP5PO PFN2 EIF4G2 NECAB2 FKBP1B RAD23A TAOK3 RAP1GDS1 PHF14 ADGRL1 SBK1 WSB2 SRPK2 DCTN2 PALM STAT3 MYCBP2 IDI1 SOBP GABBR1 PLPPR3 SESTD1 DEAF1 SSTR2 STARD3NL TRAPPC2L NRXN1 UROS CCDC106 RDH11 SH3BGRL AP2B1 STMN4 METTL9 DEF8 MOAP1 SEZ6L2 RAB4A KLF6 TCF25 HMGB3 KIF5C PPP1R14C ARPC1A SRI SYN1 ASNS CTXN1 FLYWCH2 SMARCA4 CARTPT LMO4 CFDP1 SOX4 KMT2E MAP7D2 AK1 VAMP2 TTC3 MAP6 STK25 ATP6V0E2 HPCAL1 ERG28 EVL XTBD1 MAPRE3 CDK5R2 MAGED1 ZNF503 FLOT1 DUT PDLIM7 PDE4DIP BLOC1S1 PARP6 ACAP3 DLL3 TUBB2B ARF3 ZNF358 TM2D3 COX20 PJA1 PPP2R5B PDZD11 NLRP1 PPM1K CDK5 NTAN1 PTMS DIRAS1 ZSWIM7 PACS2 CEP15 ENO2 PCSK1 SNX17 DTD1 NUDT3 ASS1 INAFM1 SMIM14 ZNF428 SUMO3 RUNX1T1 HDAC5 TUBB4A ARHGAP36 SUMO2 CELF4 DUSP4 NAP1L4 ARL2 LCMT1 SPSB3 DCX NOVA1 ID1 RAB33A KLHDC2 CRIP2 ZFR2 PBX1 TLCD3B PKIA FGF13 GNAO1 PDE6D VGF BRD4 PFDN4 POLR2I SEPTIN6 ATP5F1D BIN1 ARID4A WASF1 BBIP1 TMOD2 PCSK1N PKN1 ZCCHC12 MMD GRAMD1A TMEM106C ENHO YWHAH SHISA4 TLE5 PAFAH1B3 CELF3 USB1 PTH2 SREBF2 NSD3 UBE2E3 NFU1 VSTM2L AHI1 VMA22 RAMP2 TIMM17B CCDC184 DALRD3 CDS2 DPYSL3 ENOPH1 HRAS MAPK3 SCN3B NCOR1 STMN2 ATP5F1A ACAT2 PEBP1 SRSF4 ARHGAP35 FBXL15 TSC22D3 SULT4A1 DPYSL5 EBF1 SNX4 COMMD7 COQ4 MEAF6 SH3BP5 TSC22D1 CIB2 HES6 DBN1 SVBP AP2M1 SCOC METTL5 CCDC167 RPUSD3 FSD1 GOT1 RTN3 TMEM9B RAB15 PJA2 BAALC BTBD10 UBE2L6 ATCAY BRD3 SCCPDH FSCN1 SNAPC5 SMARCE1 TAC1 ZSCAN18 NEDD4L ATL1 KIAA0930 MAP1B KCNK12 GNAZ OLFM1 ATP1A3 MRPL40 DTX3 FGF12 REEP1 CSDE1 PGM2L1 VAT1L RAB3A ARID5A MEIS2 DYNLL2 DCK HAGH ATP13A2 RPL39L PSMD4 MYL6B COX5A RAB6A GTF3A MAB21L1 RCAN2 BSDC1 CHGA MZT2A TUBB2A PRDX5 PNMA1 CENPV ASGR1 DIRAS3 ATXN10 L1CAM ORC4 JPT1 SLC22A17 SPAG7 OLFM2 BRWD1 PRMT2 SEPTIN4 ARHGDIG HINT2 NRXN2 FAM241B CD24 NSG2 SNN TUBB SMARCD3 WDR82 ERI3 ATRX TMEM256 KIF21A HSD11B1L AGPAT1 VPS29 APC CHTOP NAP1L5 CXADR PCBP3 CELF5 TRIM2 UQCC6 VDAC3 CARD19 PGAP4 PPP2R3C NCS1 PDHB GPM6A RTN1 MLLT11 PRPH FKBP8 RELL2 RAB3C AP1S1 FAM219A PMVK MAB21L2 CD200 PITHD1 ATP6V0A1 SURF2 REEP2 PAFAH1B1 APBB1 PSMB5 PDHA1 DOK4 RHOB FNDC4 KIF3C CTNND2 TMEM59L ELAVL4 NR2F1 UTS2 C2orf69 CDC42 TUBGCP4 PRKRA LYPD1 FAM177A1 GNAQ OLA1 KIF1B SBNO1 TNRC6C ZNF580 ACTR1A FKBP3 BEX4 SNCA GALNT11 ACTR10 PTPRA TPPP3 PGLS STX1A PRKACB DPYSL2 MTFR1L SERP2 PHF1 KIDINS220 RUVBL2 USP11 MKRN1 TPGS2 CHN1 MARCKSL1 ALDH2 FIBP DCLK1 CMIP SH3KBP1 SCG3 IGBP1 CRH B4GAT1 RFK SYT1 MAP2 IFT27 ALKBH7 CAMK2N1 ERGIC1 AMZ2 SEPTIN3 ADISSP ARG2 FAM229B VAT1 ANKRD46 C14orf132

Column: 41598_2020_66303_MOESM2_ESM.xlsx-Sheet1-Unnamed_17
Caption: cell lines including H1 human embryonic stem cells (hESCs) or 253G1 hiPSCs (Supplementary Fig. **2a,b**)  Supplementary List
Genes (1339): BRWD1 OAZ2 GSTA4 GNAO1 ARF3 BTBD10 PNMA2 MGAT5 MRPL41 ADGRL1 SYT13 YWHAB OBSL1 FBXL2 SSBP4 KLC2 GSK3A STARD7 GGNBP2 UQCRFS1 PITPNA TMEM35A PHF14 RETREG2 PSMB5 ANXA6 LIFR CMIP EBF1 CLN8 NCKAP1 UBE2E3 SYT4 AZIN1 SIGIRR H1-10 BMPR2 GNAQ GNB1 HEY1 LIN7B IPO7 NDN CAMK2B ATP6V0E2 ATP2B4 USP11 PCDH9 CALB2 BEX1 RUFY3 CCNL2 NDRG4 COL6A1 ETV1 ECH1 STX1B SNX7 FAM131B CLTC PCBP3 CKMT1B TGOLN2 CNTN2 MRPL12 RNF41 NEFL APBA2 PIEZO2 HAGHL SCOC NRXN2 LSM5 REEP5 ACTR2 RTL8C EVL CDKN2D COQ4 YWHAQ LIN7C CAMK2G CNRIP1 SCN7A REX1BD FAM229B NPTX2 SLC25A36 HECTD4 PRKAR2A KLC1 ATP6V0A1 FASN ZNF711 BOLA3 CKMT1A NFE2L1 NRCAM CD200 EMC2 NTRK2 GPI OSBPL1A SV2C CACNB3 TP53BP1 UBE2V2 CCNDBP1 UBE4A TCEAL2 CACNA2D1 SMAD9 PPP1R1C SSNA1 TMEM14A ALKBH7 GRHPR COL4A2 PARP1 ERGIC1 MGAT4B EIF4B SNAP25 GET1 RAB11B GSK3B INAFM1 NCOA4 PCLO SUGP2 ATP1A3 NAP1L5 EMC10 STMN2 TRNP1 PSMD11 DSTYK ATP11C APC MCUB TSPAN17 TPPP3 EIF4G2 BPTF LIMCH1 PIP4K2B ATP5F1D SMARCA4 TNPO1 DNM3 ETFA MYCBP2 NCOA7 GABRB3 KIF3A MTCL1 ANK3 MVD FRY INPP5F BBLN SCRN1 GAP43 WDR47 SOBP PRPH PCSK2 KAZN CSDE1 EZR YWHAZ VPS26B SNN ARHGEF12 DIRAS2 NAP1L3 ERG28 ARHGEF17 PTMS BAZ2B SUDS3 SCAMP5 RGS10 SEPTIN9 PTBP3 ZBED11 PRDX5 PPP6R1 ZSWIM7 ARMCX2 VAT1 USP34 SNCA PPCS UBE2M PPP2R2C MARCHF6 MMGT1 ILF3 APLP1 RTN4 MAFA PSD3 GABRG2 NSF MPZL1 TTLL7 EXOC7 SCD PCYOX1 TXNL4A MTFR1L TMEM38A FGF12 MAP4 PREPL ENTREP3 GGPS1 CHCHD10 DYNC1I1 MAPK9 SLC17A7 GTF2I UBE2R2 PPP1R14C NAPB MTURN ARL3 IPO9 TTBK2 RAD23A RTCB GFRA2 ATL1 FIBP GABARAPL1 RAD21 PPP1R1A PLXNA4 BCHE DCX FKBP8 COA1 PSMB4 SERINC1 MICOS13 ITGAE DOK6 SLC38A2 XPR1 DLL3 MAF MAEA APLP2 PRMT2 ABLIM1 G3BP2 MTCH2 GLOD4 ATP6V1G2 SAMM50 WNK1 SHTN1 NALF1 YLPM1 HERC2 PAXX TMEM59L ELAVL2 AKR1B1 SYP MPRIP MICU3 RUFY2 AK1 CHD3 ENO2 RHOU F12 CCDC85B LHFPL4 RHOQ OSBPL9 SMARCD3 STMN1 NDUFA5 SNAPC3 CRABP1 MMP24OS IGLON5 CAPN1 AP1B1 VGF CDK5R1 USP14 TUBB4B AP2M1 HMGB3 SNX17 RALYL LYPLA2 DIPK1B CCDC50 APBB1 KTN1 PIP4P2 NAE1 ADISSP CHST8 HRAS ENC1 PLA2G12A IL13RA1 AAK1 ARG2 CDK16 SCCPDH TBCB NFASC NCAM2 MPC2 ISL1 ID1 UGP2 GNG2 DEAF1 TPGS2 RTN2 ACLY G0S2 PAFAH1B2 GALNT11 FAXC MRPS25 LIX1 TIMP2 SMIM12 PCBP4 CARD19 LYPLA1 MEIS3 STK24 UBE3C RBMS1 ID4 ROGDI CAPZB PTPRN2 BRSK1 ARID1A STK25 MMP15 MAGED1 PCDH7 CAPRIN2 BORCS8 MAP2K4 PTEN DNM1L TRIM2 NGFR PDHA1 GNAZ SV2A NFIC COMTD1 TCEA2 PFN2 SCN3B KLHL42 OLA1 DEF8 ARHGAP22 HMOX2 NDUFV1 FOXN3 CKB HS3ST2 SNX10 SPOCK1 AP2A2 CARHSP1 TMEM256 PHACTR2 SNX4 PKIA IMMT CEND1 PKIB PRKAR2B TIMM17B MARCHF2 ADAM22 ARFGEF3 ATP8A2 ONECUT3 SARM1 NIPSNAP1 GCHFR NDUFA8 RAP1GDS1 MACF1 OLFM2 SYT5 HMGB1 PGAP4 ARPC1A HARS1 MAPK8IP2 CCDC92 GOLGA2 NIPAL3 STARD3NL AASDHPPT PGBD5 SPATS2 TMEM245 COPRS DLD KCNQ2 EPB41L1 SESTD1 TNKS RPS6KA6 SRGAP3 SERPINI1 RET ATP2C1 TCAF1 CYFIP2 LRRN1 DENR CEP170 ELAVL3 FLOT1 TRAK1 SPTAN1 IFT27 NRXN1 SLC9A6 ABI2 ILK H4C3 PSMD1 ERI3 TLE1 TAGLN3 BCL2L1 MID1IP1 KPNB1 RBMS3 BAALC ARL8A VPS4A PPP2R3C NCOR1 MAP1LC3A CSRNP3 POLR3H PRPS1 TMEM183A PRKAG2 ARHGEF7 AKAP11 IREB2 B4GAT1 VTA1 TPD52 NCAM1 IDI1 IFI27L2 XRCC5 PLPPR1 DYNC1I2 GNG3 PIN1 DNAJC4 MXRA7 ATCAY KIFBP MAPK8IP3 MARCKSL1 RPRM BICD1 SLC38A1 NUDT3 BASP1 CHD4 HS6ST1 OGA C19orf12 PANK3 NAA38 ATXN10 RRAGA GAREM2 CADM1 SMAP1 SERP2 MPHOSPH10 GRAMD1A LPCAT4 DYNLL2 DPYSL3 TUBA4A TMEM145 TANC2 SQLE TOMM70 ABR TPRG1L SLC7A5 COX20 NPTN GDI2 CHD5 SACS CCSER2 PNMA1 THY1 MSRB2 RIMS3 PI4KA ANKRD11 UCHL1 RAB3C C1QL4 SSTR2 KIAA1191 UBR3 PRKACA TP53I3 PAPSS1 SCN9A TMEM163 RPS6KA2 MAP2K2 DISP2 NEFM LIMD2 NEFH MYH10 LYPD1 CADM3 TMED8 SUCLG1 EPRS1 TTC3 RCAN2 MAPT NISCH CLASP2 NUP93 NDUFA10 HSD11B1L CDC42BPA GALNT17 ELOVL4 RB1CC1 PLPPR3 ADAR UQCRC1 RBFOX2 SRCIN1 PSME3IP1 RELL2 GDE1 SERINC3 ECHS1 NQO2 PARD6A INSIG1 BRINP1 SNRPN ACO2 SOX11 TMEM141 PJA1 NCS1 TRAPPC2L DMAC1 SC5D TNRC6B PPP2R2B ATRNL1 SPAG9 PCDH19 USF2 AHCYL1 CPLX1 CD99L2 DICER1 LANCL3 AKAP9 CACNA1H LSS LCMT1 FKBP3 PLEKHA1 PPP1R7 UBE3A PHPT1 LHFPL6 NDUFB5 P4HTM PRXL2A MOAP1 CA10 KLHL9 NCDN PFDN4 DCAF7 ARL4C HAGH ACSL4 GRIA2 TMEM191C SLC25A6 CLASP1 ATP9A DDT AGRN CLIP2 NACAD SULT4A1 TTC39A CLIP3 UNC13A GDI1 HMGCS1 TMSB10 CS OTUD5 LGALS3BP ACTR10 DNAJC12 TAOK1 RNF130 CACNA1B MCF2L G6PC3 MCRIP1 AMER2 RASSF5 PDHB PPM1A FSD1 VPS35 NDUFS1 SCG2 SKIC3 ADD2 S100A10 SELENOW GALNT14 ATP2B1 CAPRIN1 TRIM28 CPLX2 TTC9B ACAP3 SYT2 IRGQ CPNE3 OCRL FXYD6 CASK SAMD11 TM7SF2 MAP7D2 TUBB4A KLF7 MYL6B CAPNS1 FRRS1L KCTD16 PTPRN NEDD4L INA FCHSD1 EPS15 REEP2 DYNC1LI2 ARIH1 NFU1 DUT GAPDH CCT7 ISG15 VAMP2 FHIT DNER OXR1 MRPL15 RNF7 IMP3 GPX3 GTF3A C5orf24 NRN1 PGP THOC7 RAB15 ADGRL3 ZBTB38 PIP5K1C DCTN1 MAP1B CNTN1 NDFIP1 PTPN1 DUSP3 NRP1 FABP6 WFDC2 SNCG FSCN1 GNAL RANBP2 SDC3 PTPRA ZKSCAN1 CSNK2A1 S100A13 FLOT2 CCAR1 GNB5 EDIL3 ARPP19 CALM1 MOCS2 PBX1 ARHGAP35 ST8SIA1 ATP1B1 UROS RALBP1 TBC1D9 RABEP1 PTPRR BMERB1 PTN DIRAS1 MAPK3 TUBA1B SNRNP25 TSTD1 AMZ2 PEBP1 FARP1 LDHA COX4I1 ENHO ZC2HC1A DDX17 NTNG1 YWHAG GLS TMEM219 MINDY2 FAM177A1 PTPRF RPS6KA3 SMIM29 MAPK1 PNKD UBA1 RUSC1 PRKAR1B ENOPH1 ABLIM3 MEIS2 MRPS33 RAB6B MMD ARL6IP5 ALCAM DPP6 SLC25A5 MSMO1 GAN SOCS1 ALDOC JAK1 CTNND2 AP2B1 NPEPPS OSBPL6 ANKRD17 RAB3GAP2 COTL1 CNDP2 NDUFV3 TM9SF3 ZMIZ1 PAFAH1B1 BCLAF1 FXYD7 EXOC4 PAK3 ISLR2 LDOC1 RAB4A VEZT FKBP1B MAPK8IP1 RAB5B RAB14 WSB1 PODXL2 NICOL1 TPI1 SYNM ZNF428 SV2B RARS2 APBA1 YWHAH CYB5A ARF5 SEZ6L2 IDH3A BACE1 C14orf132 HACD3 MCTS1 DBN1 ONECUT2 PCSK1N LINGO1 TM2D2 RGS17 DTNA OPA1 FAM199X KLHDC3 PSMD4 SEMA4F FBXO44 HPCAL1 ARCN1 RAB3IP PGM2L1 MGAT4A ACAT1 HTRA1 KIF3C SOCS3 HECTD1 RTRAF NIPA1 MYO5A ATP5F1C COMMD6 NEMF KIF1A C6orf62 RNF187 LAYN FRMD4A ETFB PTGES2 DHCR24 SNAP91 RASGRP2 NREP CAMSAP2 DOC2B PDP1 ACYP1 GABBR2 ARHGDIG OAT HK1 SMYD3 ANKS1A TNFRSF21 FSD1L LAGE3 FARSB ADNP CBFB DCTN3 STOML1 IARS2 HINT3 SLC2A6 TUBA1A FAM89B PJA2 CBX5 MTMR6 ID2 CPEB4 DNAJC19 MTPN DPYSL5 PITHD1 AGAP3 SYT17 ACAT2 GABBR1 RAB3A ACSL3 STAT3 NARF LAMTOR4 SBK1 CLSTN1 JUP PRRC2A UBL3 MANEAL TLX3 NDUFB2 DYNC1LI1 CCNI STXBP1 LONP2 SLC9A7 PBX3 MAP2 HMGCR NRG1 DIP2C EIF4G3 JPH4 TBX3 L1CAM TRIM67 NTAN1 SPAG7 DKK3 SH3BGRL SYNGR3 PTPA DNM1 TUBB2A SPPL3 IFT25 LANCL1 TMOD2 NAGK AKAP19 MAP1A JPT1 ATXN7L3B NT5C3B CELF5 TSPAN13 TRIM36 BLOC1S1 ITFG1 CAB39 ABHD2 CPE WDR82 NUDCD3 TCF25 FEZ1 GDAP1L1 ODF2L COPS4 CD24 USP9X SCGN CTXN1 PKM DNAJC6 AGAP1 SPOCK2 DCXR KIFAP3 NSG2 RTN1 CALM3 CHD9 FAM219A PPIP5K2 CDK5R2 NAPG TSPAN14 MAPRE3 BEX5 PSMA4 PHF20 MAP6 CISD1 CERS6 TM2D3 VDAC3 CLSTN3 SEZ6L ANKRD46 MTMR9 ACOT7 USP22 DLGAP4 UBQLN2 UBE2H IDH1 ATP5F1B PPP2R5B CPNE6 PGLS GOLM1 STMN3 MAP9 TLCD3B CDK5 CD81 KIF3B ARL2 DGKD DNAJC5 MARCKS LNPEP LMO4 MLLT11 VAT1L FAIM2 PLEKHA5 TMEM178A CLCN4 WARS1 DST ACHE STX7 CELF1 ATP5PO UBE2W GRB2 CTBP1 ZNF302 SRPK2 B4GALT5 GBA2 BIN1 TRIM24 MAZ RAP1GAP WSB2 FNBP1L RUVBL2 PPP1R2 POLR2I MZT2A CRIP2 PPP2R5E CERK MDH2 RNF157 SCN3A ERC1 CELF4 DCTN5 VEGFB STAU2 DLG1 OSBPL8 TMCC1 PSMA1 ATP5PB APOO CNTNAP2 SLC30A9 CTNNA2 FAM168B KIF5C SLC16A2 VSTM2L FBXW7 SVIP GPR155 VTI1B VAPB DAAM1 MYG1 UBE2Z PDZD11 DPYSL2 DYNC1H1 SCG5 SCARB2 NDUFS2 RAC3 SPTBN1 LPGAT1 ZCCHC12 XKR4 KCNAB2 NLRP1 THSD7A FDFT1 NDUFAB1 HEBP2 CCDC184 RUNDC3A CDV3 GOT2 ISCA1 TSC22D3 IL6ST RBP1 SHOC2 KRAS FDPS VPS29 SSBP3 SLC25A4 CNOT7 HERC1 MKRN1 NECAP1 SLC25A46 JPH3 FAR2 PINK1 TTL GTF2H5 HABP4 NPDC1 KIF5A YPEL3 SLC25A23 FAAP20 MCAM SCN2A MAP7D1 C12orf76 RAB3B TMX4 HCFC1R1 IDS SLC17A6 CRMP1 SLC25A11 CTDNEP1 KGD4 RETREG1 PITPNC1 NDUFS7 WASF1 PLEC ACTR1A NAV1 ATRX SLC6A15 LARP1 ZNF292 OXCT1 ATP5F1A NDUFA9 ANK2 CXXC5 SCD5 DDB1 CALM2 PRRC2B TTC19 EPB41L3 LY6H TENM3 TP53I11 FIS1 DYNLT3 PRDX2 UBASH3B ZMYM2 VPS28 DTD1 GOLM2 AGPAT1 TUBB BAMBI STAU1 ENAH PDLIM7 PLEKHD1 SLC2A3 DBNDD1 TRAPPC1 PTRHD1 CSNK1E NSG1 LARGE1 COX5A MT1F PAFAH1B3 ATP13A2 CLCN3 NOL4L MDH1 POU4F1 ITGB1BP1 AP1S1 SEPTIN3 EHBP1 CADPS TMEM160 TSPAN7 RTN3 ZDHHC9 PDHX PRKACB PTPRG SPIN1 GDAP1 APC2 SEPTIN7 NCALD MADD LSAMP SYBU ATP2A2 AHNAK2 TMEFF2 COA3 PARP6 SUCLA2 B3GAT1 PALM NF1 GPR162 REEP1 SYNGR1 BABAM1 RASAL2 CNST PCDH17 PRKAR1A KIDINS220 RHOB SDR39U1 PEG10 CYTH3 NIPSNAP3A CDS2 ANKRD12 FGF13 NMNAT2 ABCA3 MAPRE2 KIAA0930 NDUFA12 RAB6A SRI MAPK6 FNBP1 NDUFV2 MKKS MAPK10 DDAH2 C1orf216 TNPO2 PIGX WASHC3 MT3 OLFM1 ZFHX3 TMEM191B KPNA6 CIB2 ELAVL4 RBFOX1 GOT1 TMTC1 SMIM13 CEP15 TUBB2B PSMC5 UBE2S SEC23A PRUNE2 PDE4DIP DOK4 PTPN3 SYT1 IFI27L1 SVBP HPF1 SLC43A2 KIF1B LSM10 CHGA CALY NTNG2 SMIM10L2A ADD1 GLG1 ENTPD4 VMA22 ATP6V1A PGAM1 SCG3 EGLN2 TLE5 GNAS EPM2AIP1 PFKM FAM241B TUG1 HSPA12A PPIA CAND1 CCDC85A SYT11 NRBP2 DZIP3 CNR1 USP5 NSD3 CHGB CCM2 PPP3CB IRS2 DCLK1 SREBF2 DRGX VPS4B AP2A1 RABL6 PTPRS SPATS2L AKAP6 SDHA SLC66A2 PYGB PRKCZ UHMK1 STX1A CHMP3 ATP5MC3 EIF4G1 KIF21A DCTN2 SGIP1 XPO6 MTUS1
